Paper: PMC12292940
Source: Rummagene, which extracts columns of genes from supplementary tables. Genes are given as human symbols even where the study used another organism, and not in the table's order.

Column: biology-14-00889.nxml-Table_1-Genes
Genes (5): CTNNB1 GAPDH SRD5A1 VEGFA SHH
